Gene lists read by software from the paper's tables and supplementary files (Rummagene). Names were converted to human gene symbols, whatever the organism studied; row order is not kept.

Genes (13): ACAN, ADAMTS1, ADAMTS8, HAPLN1, LUM, MMP16, MMP24, MMP25, P3H1, SPAM1, SPOCK3, SPON1, VCAN
Column: v1.xml-Table_2-Gene_Symbol

Genes (5): ACAN, ADAM7, ADAMTS6, HABP4, LAMB1
Column: v1.xml-Table_3-Gene_Symbol

Paper: PMC5017894
